Source: Rummagene, which extracts columns of genes from supplementary tables. Genes are given as human symbols even where the study used another organism, and not in the table's order.

Genes (58): APC, APOE, BAG1, BRCA1, CDC27, CDH13, CHD9, DAPK1, DISC1, EXOC3L4, FUT9, GALNT7, GRID2, GRXCR1, HACD1, HMGA1, ILK, KIF12, L3MBTL2, MAP3K19, METTL17, NET1, NEUROG2, NGF, NOX1, NPR2, NT5C3A, NUP210, NXNL1, OGFOD3, OR8B12, OSBPL1A, PCGF2, PDCD5, PDE4C, PDZD9, PHACTR4, PRKCD, PRKN, RAD52, SGK3, SLC24A2, SLC30A1, SMPD3, SORBS3, SYTL4, TAGLN2, TBATA, TNF, TNFRSF14, TNIK, TPH1, TRAF4, TRIML2, VTI1B, WDR82, ZC3H12A, ZNF671
Column: 12014_2021_Article_9320.nxml--Gene_symbol
Caption: the proteins previously associated with AD by independent biochemical, genetic or genomic methods (Table **3**)  Agreement of AD specific LC–ESI–MS/MS results with previous genetic, genomic and biochemical experiments from an automated search of NCBI PubMedAPCAPOEBAG1BRCA1C1Q & C9CDC27CDH13CHD9CUXCUX1DAPKDISC1EXOC3L4FUT9GALNT7GRID2GRXCR1HACD1HMGA1HSP90ILKKIF12KIR222 KIR3DP1L3MBTL2MAP3K19METTL17NET1NEUROG2NGFNOX1NPR2NT5C3ANUP210NXNL1OGFOD3OR8B12OSBPL1APCGF2PDCD5PDE4CPDZD9PHACTR4PRKCDPRKNRAD52SGK3SLC24A2SLC30A1SMPD3SORBS3SPEG UBE2L3SYTL4TAGLN2TBATATNFTNFRSF14TNIKTPH1TRAF4TRIML2VTI1BWDR82ZC3H12AZNF671

Genes (54): ADAMTS12, ADGRV1, AHRR, APC, ASAH2B, BRCA1, C10orf90, C2, CDC27, CHMP3, CPNE8, CUX1, DAPK3, DCAF15, DENND3, FAM234B, GRID2, HACD1, KPLCE, L3MBTL2, MAEA, MOK, MROH9, MST1R, NEUROG2, NGF, NOX1, NPR2, NUP210, NXNL1, OGFOD3, OR8H2, PCGF2, PDE4C, PDZD9, PRKCD, PRR33, PTTG2, RAD52, RALGAPA2, SIRPA, SLC24A2, SLMAP, SMIM19, SRM, SRSF8, TBATA, TJP2, TNIK, TSPY8, UBE2G1, XPC, ZNF671, ZNG1F
Column: 12014_2021_Article_9320.nxml--Gene_symbol_1

Paper: PMC8240224
